Paper: PMC8410761 (part 2 of 2)
Gene lists read by software from the paper's tables and supplementary files (Rummagene). Names were converted to human gene symbols, whatever the organism studied; row order is not kept.

Column: 41467_2021_25345_MOESM4_ESM.xlsx-RBP_s_unique_in_human_CD4-Unnamed_11
Caption: cells. To identify mRNA-binding proteins we first performed mRNA capture experiments on 2 × **1**  Supplementary Data 1
Genes (257): ABRACL, ACAD9, ACOT9, ADAM10, AGAP2, AHCYL1, AKNA, ALDH6A1, ALMS1, AP3M1, APOA1, APOBR, APOL3, ARID2, ARRB2, ARRDC1, ATAD3A, ATP5F1C, AURKA, AURKB, BHLHE40, BID, BPNT1, C9orf78, CAB39, CAMK4, CARMIL2, CASK, CASP3, CCDC6, CCDC61, CCDC88B, CCNL1, CCNT1, CD247, CD27, CD4, CD5, CD59, CD7, CDK1, CDK2, CENPB, CENPC, CEP120, CEP135, CEP152, CEP290, CEP57, CEP72, CEP85L, CHCHD3, CKAP2L, CLIP1, CNOT10, CNOT9, CNTRL, CNTROB, COPS5, CPPED1, CSNK1D, CSNK1G1, CUL2, CUL3, CYBB, DCTN2, DENND1C, DENND2D, DOCK10, DOCK11, DOCK2, DOCK8, DOCK9, DPP9, DSN1, DYRK1A, EGLN1, EHBP1L1, EPB41, ERAP2, ERP29, ETS1, ETV6, EXOC2, FAM111A, FHIP2A, FKBP15, FLAD1, FLOT2, FNBP4, FOXP3, FTL, GALM, GGA3, GLG1, GMIP, GNA15, GOLPH3, GPRIN3, GRK6, GTF3C5, H2BC15, HADH, HAUS3, HAUS4, HAUS8, HDAC3, HERC4, HIBCH, HK3, HLA-B, HLA-DRB1, HMMR, HPF1, HTATIP2, IGF2R, IMP3, IQSEC1, IRF4, ITSN2, JAK1, JAK3, JUNB, KDM1A, KDM3A, KIF22, LANCL2, LGALS8, LGALS9, LIME1, MAP2K3, MAU2, ME2, MICAL1, MLH1, MOB3A, MORC3, MPP1, MRC1, MSL1, MTHFD2, MX2, MYO1G, N4BP2, NACA, NACC1, NCKAP1L, NDE1, NIN, NMT2, NPAT, NSD2, NUDCD1, OSBPL8, PAG1, PARP9, PCID2, PCIF1, PDIA5, PFKL, PGAM5, PIK3CD, PLCL2, PLEKHA2, POC5, POM121, PPP1R16B, PPP2R5D, PRDX3, PRDX4, PREX1, PRKACB, PRKCA, PSD4, RAB11FIP1, RAP1GDS1, RASA2, RASAL3, RBPJ, RCOR1, RCSD1, RFTN1, RIC8A, RP2, RSBN1, RSBN1L, SATB1, SENP1, SIGIRR, SLC2A1, SLFN11, SLFN5, SNAP23, SNX20, SP140, SPTY2D1, SRGAP2B, STAT4, STAT5A, STAT5B, STIM1, STING1, STMN1, STX7, STXBP2, STXBP3, SUN2, SYNE3, TACC1, TBC1D31, TBK1, TCAF2, TDP1, TERF2, THAP11, TIMM44, TMX4, TNFAIP3, TNFRSF1B, TNIP1, TOLLIP, TOR4A, TRAF1, TRAF2, TRAFD1, TRAT1, TRIM22, TYK2, TYMP, UBA3, UBA7, UBASH3A, UBLCP1, USP16, USP28, USP39, USP48, VAC14, VAV1, VBP1, VLDLR, VPS16, VPS18, VPS26B, VPS39, VRK3, WAC, WBP2, WDR48, WIPF1, WRNIP1, WTAP, XPC, ZHX2, ZMYND11, ZNF292, ZNF451

Column: 41467_2021_25345_MOESM4_ESM.xlsx-RBP_s_unique_in_human_CD4-T_cell_unique_-_annotated_RBPs_145
Caption: cells. To identify mRNA-binding proteins we first performed mRNA capture experiments on 2 × **1**  Supplementary Data 1
Genes (144): ABT1, ANXA7, APOBEC3B, APOBEC3D, APOBEC3F, APOBEC3G, ARF4, ARL8B, ATP5F1A, ATP5F1B, BRCA1, BUD13, CCDC9, CDC40, CELF2, CENPF, CLK3, CTNNBL1, CUL1, CWF19L2, DAP, DARS2, DCP1B, DCP2, DDX31, DDX3Y, DDX60, DNAJC17, DNAJC9, DUSP23, EMG1, FAM50A, FASTKD4, FCHO1, FTO, GAR1, GEMIN2, GFM1, GIMAP8, GPATCH1, GRWD1, H1-10, H1-5, HARS1, HBS1L, HERC5, HIC1, KHNYN, KIN, KTN1, LIG1, LSG1, LSM8, MCTS1, METTL13, METTL16, MRPL1, MRPL19, MRPL38, MRPS23, MRPS27, MVP, MYEF2, MYOF, NELFB, NEMF, NOC4L, NOL11, NUDT16L1, NUDT21, NUP153, NUP155, OAS2, OAS3, OASL, PAPOLA, PBRM1, PDS5B, PEF1, PELO, PINX1, POC1B, PPIE, PPME1, PSMD3, PUS1, PUS7, RAB11B, RAD54L2, RAMAC, RBM47, RC3H1, RFC1, RFC3, RIGI, RIOK3, RIOX2, RNMT, RNPC3, RPL36AL, RPL37A, RPN1, RRP7A, SCYL1, SETD3, SETX, SF3A2, SHFL, SLBP, SLC25A5, SNRPB2, SNRPC, SNRPD1, SPCS2, SPOUT1, SPTBN1, SRPK2, SRPRA, SSR1, STAG2, STAT3, SUMO1, SUPV3L1, SYNE1, TENT2, TFIP11, TFRC, TMSB4X, TNRC6A, TOP3B, TRMT112, TRNAU1AP, TUT7, UFL1, UPF2, UTP11, UTP3, VAPB, WDR26, XPO4, ZC3H12D, ZCRB1, ZFP36L2, ZGPAT

Column: 41467_2021_25345_MOESM4_ESM.xlsx-RBP_s_unique_in_human_CD4-Unnamed_13
Caption: cells. To identify mRNA-binding proteins we first performed mRNA capture experiments on 2 × **1**  Supplementary Data 1
Genes (145): ABT1, ANXA7, APOBEC3B, APOBEC3D, APOBEC3F, APOBEC3G, ARF4, ARL8B, ATP5F1A, ATP5F1B, BRCA1, BUD13, CCDC9, CDC40, CELF2, CENPF, CLK3, CTNNBL1, CUL1, CWF19L2, DAP, DARS2, DCP1B, DCP2, DDX31, DDX3Y, DDX60, DNAJC17, DNAJC9, DUSP23, EMG1, FAM50A, FASTKD4, FCHO1, FTO, GAR1, GEMIN2, GFM1, GIMAP8, GPATCH1, GRWD1, H1-10, H1-5, HARS1, HBS1L, HERC5, HIC1, KHNYN, KIN, KTN1, LIG1, LSG1, LSM8, MCTS1, METTL13, METTL16, MRPL1, MRPL19, MRPL38, MRPS23, MRPS27, MVP, MYEF2, MYOF, NELFB, NEMF, NOC4L, NOL11, NUDT16L1, NUDT21, NUP153, NUP155, OAS2, OAS3, OASL, PAPOLA, PBRM1, PDS5B, PEF1, PELO, PINX1, POC1B, PPIE, PPME1, PSMD3, PUS1, PUS7, RAB11B, RAD54L2, RAMAC, RBM47, RC3H1, RFC1, RFC3, RIGI, RIOK3, RIOX2, RNMT, RNPC3, RPL36AL, RPL37A, RPN1, RRP7A, SCYL1, SETD3, SETX, SF3A2, SHFL, SLBP, SLC25A5, SNRPB2, SNRPC, SNRPD1, SNRPG, SPCS2, SPOUT1, SPTBN1, SRPK2, SRPRA, SSR1, STAG2, STAT3, SUMO1, SUPV3L1, SYNE1, TENT2, TFIP11, TFRC, TMSB4X, TNRC6A, TOP3B, TRMT112, TRNAU1AP, TUT7, UFL1, UPF2, UTP11, UTP3, VAPB, WDR26, XPO4, ZC3H12D, ZCRB1, ZFP36L2, ZGPAT

Column: 41467_2021_25345_MOESM4_ESM.xlsx-RBP_s_unique_in_human_CD4-annotated_-_canonical_92
Caption: cells. To identify mRNA-binding proteins we first performed mRNA capture experiments on 2 × **1**  Supplementary Data 1
Genes (91): APOBEC3B, APOBEC3D, APOBEC3F, APOBEC3G, ARF4, ARL8B, BUD13, CELF2, CWF19L2, DARS2, DCP1B, DCP2, DDX31, DDX3Y, DDX60, DNAJC17, EMG1, FASTKD4, FCHO1, FTO, GAR1, GEMIN2, GFM1, GIMAP8, GPATCH1, HARS1, HBS1L, HIC1, KHNYN, KIN, LSG1, LSM8, MCTS1, METTL13, METTL16, MRPL1, MRPL19, MRPS23, MRPS27, MVP, MYEF2, NOC4L, NOL11, NUDT21, NUP153, OAS2, OAS3, OASL, PAPOLA, PELO, PINX1, POC1B, PPIE, PUS1, PUS7, RAB11B, RAD54L2, RAMAC, RBM47, RC3H1, RIGI, RIOK3, RNMT, RNPC3, RPL36AL, RPL37A, RRP7A, SETX, SF3A2, SLBP, SNRPB2, SNRPC, SNRPD1, SPOUT1, SRPRA, SUPV3L1, TENT2, TFIP11, TNRC6A, TRMT112, TRNAU1AP, TUT7, UPF2, UTP11, UTP3, WDR26, XPO4, ZC3H12D, ZCRB1, ZFP36L2, ZGPAT

Column: 41467_2021_25345_MOESM4_ESM.xlsx-RBP_s_unique_in_human_CD4-Unnamed_15
Caption: cells. To identify mRNA-binding proteins we first performed mRNA capture experiments on 2 × **1**  Supplementary Data 1
Genes (92): APOBEC3B, APOBEC3D, APOBEC3F, APOBEC3G, ARF4, ARL8B, BUD13, CELF2, CWF19L2, DARS2, DCP1B, DCP2, DDX31, DDX3Y, DDX60, DNAJC17, EMG1, FASTKD4, FCHO1, FTO, GAR1, GEMIN2, GFM1, GIMAP8, GPATCH1, HARS1, HBS1L, HIC1, KHNYN, KIN, LSG1, LSM8, MCTS1, METTL13, METTL16, MRPL1, MRPL19, MRPS23, MRPS27, MVP, MYEF2, NOC4L, NOL11, NUDT21, NUP153, OAS2, OAS3, OASL, PAPOLA, PELO, PINX1, POC1B, PPIE, PUS1, PUS7, RAB11B, RAD54L2, RAMAC, RBM47, RC3H1, RIGI, RIOK3, RNMT, RNPC3, RPL36AL, RPL37A, RRP7A, SETX, SF3A2, SLBP, SNRPB2, SNRPC, SNRPD1, SNRPG, SPOUT1, SRPRA, SUPV3L1, TENT2, TFIP11, TNRC6A, TRMT112, TRNAU1AP, TUT7, UPF2, UTP11, UTP3, WDR26, XPO4, ZC3H12D, ZCRB1, ZFP36L2, ZGPAT

Column: 41467_2021_25345_MOESM4_ESM.xlsx-RBP_s_unique_in_human_CD4-annotated_-_non-canonical_53; 41467_2021_25345_MOESM4_ESM.xlsx-RBP_s_unique_in_human_CD4-Unnamed_17
Caption: cells. To identify mRNA-binding proteins we first performed mRNA capture experiments on 2 × **1**  Supplementary Data 1
Genes (53): ABT1, ANXA7, ATP5F1A, ATP5F1B, BRCA1, CCDC9, CDC40, CENPF, CLK3, CTNNBL1, CUL1, DAP, DNAJC9, DUSP23, FAM50A, GRWD1, H1-10, H1-5, HERC5, KTN1, LIG1, MRPL38, MYOF, NELFB, NEMF, NUDT16L1, NUP155, PBRM1, PDS5B, PEF1, PPME1, PSMD3, RFC1, RFC3, RIOX2, RPN1, SCYL1, SETD3, SHFL, SLC25A5, SPCS2, SPTBN1, SRPK2, SSR1, STAG2, STAT3, SUMO1, SYNE1, TFRC, TMSB4X, TOP3B, UFL1, VAPB

Column: 41467_2021_25345_MOESM4_ESM.xlsx-Output_Human_RNA-IC_Th0-Gene_names
Caption: cells. To identify mRNA-binding proteins we first performed mRNA capture experiments on 2 × **1**  Supplementary Data 1
Genes (578): A2M, AARS2, ABCF1, ACAA2, ACADM, ACADVL, ACAT1, ACO2, ACTBL2, ACTG1, ACTR2, ADAR, AGO1, AGO2, AHNAK, AKAP1, AKAP8, AKAP8L, ALB, ALDH18A1, ALDH1B1, ALDOA, ALOX12B, ALYREF, ANKHD1, ANKLE2, ANKRD17, API5, APOA1, APOA2, APOBEC3C, APOBEC3F, APOBEC3G, APOC3, AQR, ARHGDIB, ARL6IP5, ARPC1B, ASCC3, ATP5F1A, ATP5F1B, ATP5MK, ATXN2, ATXN2L, AZGP1, BAX, BCLAF1, BLMH, BMS1, C1QBP, C3, CALML5, CAPRIN1, CARD18, CASC3, CASP14, CAT, CCAR2, CCDC124, CCDC9, CDC42, CDSN, CELF1, CELF2, CFL1, CHERP, CHTOP, CIRBP, CLIC1, CLPX, CNBP, CNN2, CNOT1, CNOT2, CORO1A, COXFA4, CPSF6, CS, CSDE1, CSTA, CSTF2, CSTF2T, DAD1, DARS2, DAZAP1, DBR1, DCD, DDX1, DDX17, DDX21, DDX28, DDX3X, DDX3Y, DDX5, DDX6, DECR1, DHX15, DHX29, DHX30, DHX57, DHX8, DHX9, DNAH5, DOK2, DSC1, DSG1, DSP, ECM1, EDF1, EEF2, EIF3A, EIF3B, EIF3D, EIF3G, EIF3H, EIF3L, EIF4A1, EIF4A3, EIF4B, EIF4ENIF1, EIF4G1, EIF4G2, EIF4G3, EIF4H, EIF5B, ELAVL1, ENO1, ERI1, ETFA, ETFB, EWSR1, EXOSC10, FABP5, FAM120A, FAM120C, FAM168A, FASTK, FASTKD2, FASTKD4, FH, FLG2, FLNA, FMR1, FUBP1, FUBP3, FUS, FXR1, FXR2, FYTTD1, G3BP1, G3BP2, GAPDH, GATAD2B, GFM1, GIGYF2, GLRX, GLS, GRSF1, GSDMA, GSTK1, GZMA, H1-10, H1-3, H1-5, H3-7, H4C1, HADHA, HADHB, HBB, HDLBP, HELZ, HELZ2, HLA-B, HNRNPA0, HNRNPA2B1, HNRNPA3, HNRNPAB, HNRNPC, HNRNPD, HNRNPDL, HNRNPF, HNRNPH1, HNRNPH2, HNRNPH3, HNRNPK, HNRNPL, HNRNPM, HNRNPR, HNRNPU, HNRNPUL1, HP1BP3, HRNR, HSD17B10, HSDL2, HSP90AA1, HSP90AB1, HSPA9, HSPD1, IDH2, IDH3A, IDH3B, IFI16, ILF2, ILF3, IQGAP1, ISG20, JUP, KHDRBS1, KHSRP, KIF1C, KPLCE, KPRP, KRT1, KRT10, KRT13, KRT14, KRT16, KRT17, KRT19, KRT2, KRT31, KRT33B, KRT34, KRT4, KRT5, KRT6A, KRT75, KRT77, KRT78, KRT80, KRT81, KRT84, KRT85, KRT86, KRT9, KTN1, LARP1, LARP1B, LARP4, LARP4B, LASP1, LBR, LCP1, LCP2, LDHA, LDHB, LETM1, LGALS1, LGALS7, LONP1, LRPPRC, LRRFIP1, LSM14A, LTF, LUC7L2, LYZ, MACF1, MACROH2A1, MAP4, MATR3, MBNL1, MBNL3, MDH2, MEX3C, MKI67, MMUT, MOV10, MRM3, MRPL1, MRPL11, MRPL13, MRPL3, MRPL42, MRPL43, MRPL48, MRPS23, MRPS28, MRPS31, MRPS5, MRPS7, MRPS9, MSI2, MSN, MTDH, MTHFD1L, MTHFSD, MTPAP, MYEF2, MYH9, MYL6, MYO1G, NAP1L4, NBPF1, NCBP3, NDUFS1, NFX1, NHERF1, NONO, NPM1, NUCLEOLIN, NUDT21, NUFIP2, NXF1, OAT, OGDH, OTUD4, PA2G4, PABPC1, PABPC4, PABPN1, PARP12, PATL1, PCBP1, PCBP2, PCK2, PDCD11, PDE12, PDHA1, PDHB, PFN1, PGK1, PIP, PKM, PKP1, PLEC, PMPCB, PNN, POF1B, POLDIP3, POLR2A, POLRMT, POTEJ, PPA2, PPIA, PPIB, PPIE, PPIG, PPIL4, PPP1R10, PRDX1, PRDX5, PRKDC, PRPF8, PRRC2A, PRRC2B, PRRC2C, PSMA5, PSPC1, PTBP1, PTBP3, PTCD3, PTPN6, PUF60, PUM1, PUM2, PURA, PURB, PYM1, QKI, R3HDM1, R3HDM2, RAC2, RACK1, RALY, RAN, RANBP1, RASAL3, RAVER1, RBM10, RBM14, RBM15, RBM15B, RBM22, RBM26, RBM27, RBM3, RBM33, RBM39, RBM4, RBM45, RBM5, RBM6, RBM7, RBMS1, RBMX, RC3H1, RNF213, ROCK2, RPL10, RPL11, RPL13, RPL14, RPL15, RPL18, RPL18A, RPL19, RPL21, RPL22, RPL22L1, RPL23, RPL24, RPL27, RPL27A, RPL28, RPL29, RPL3, RPL30, RPL31, RPL32, RPL34, RPL35A, RPL4, RPL6, RPL7, RPL7A, RPL8, RPL9, RPLP2, RPS11, RPS12, RPS13, RPS14, RPS15, RPS15A, RPS18, RPS19, RPS2, RPS20, RPS21, RPS23, RPS24, RPS28, RPS3, RPS3A, RPS4X, RPS5, RPS6, RPS7, RPS8, RPS9, RPSA, RRBP1, RSL1D1, RTCB, S100A6, S100A8, SAFB, SAFB2, SARNP, SARS2, SDHA, SECISBP2, SECISBP2L, SERBP1, SERPINA1, SERPINA12, SERPINB12, SF1, SF3A3, SF3B1, SF3B2, SF3B4, SFPQ, SHFL, SHMT2, SLIRP, SLTM, SMAP2, SMG1, SMG6, SMG7, SND1, SNRNP70, SNRPD2, SNRPD3, SNRPE, SON, SPATA7, SPATS2L, SPCS1, SPEN, SPRR1B, SQOR, SRRT, SRSF1, SRSF10, SRSF2, SRSF3, SRSF4, SRSF5, SRSF6, SRSF7, SRSF9, SSB, SSBP1, STAT1, STAU1, STAU2, STIP1, STRAP, SUCLA2, SUCLG1, SUCLG2, SUGP2, SYNCRIP, TAF15, TAGLN2, TARDBP, TDRD3, TF, TGM3, THRAP3, TIA1, TIAL1, TIMM44, TLN1, TMEM33, TNPO1, TNRC6A, TNRC6B, TNRC6C, TOP3B, TPI1, TRA2A, TRA2B, TRANK1, TRAP1, TRIM25, TRIM56, TRMT10C, TRNAU1AP, TSFM, TSLIG3A, TSLIG3B, TUBA4A, TUFM, TUT4, TUT7, TXLNA, TXN, U2AF2, UBAP2, UBAP2L, UNK, UPF1, UPF3B, USP10, VIM, XRCC5, XRCC6, XRN1, XRN2, YBX1, YBX3, YLPM1, YTHDC1, YTHDC2, YTHDF1, YTHDF2, YTHDF3, YWHAB, YWHAZ, ZC3H11A, ZC3H14, ZC3H15, ZC3H18, ZC3H4, ZC3H7A, ZC3H7B, ZC3HAV1, ZCCHC3, ZFP36L2, ZFR, ZNF207, ZNF326, ZNF598, ZNF638, ZNFX1

Column: 41467_2021_25345_MOESM4_ESM.xlsx-Output_Human_RNA-IC_iTreg-Gene_names
Caption: cells. To identify mRNA-binding proteins we first performed mRNA capture experiments on 2 × **1**  Supplementary Data 1
Genes (668): A2M, ABCF1, ACADVL, ACIN1, ACO2, ACTB, ACTG1, ADAR, ADGB, ADIPOR1, AGO1, AGO2, AGXT2, AHNAK, AKAP1, AKAP8, AKAP8L, ALB, ALDH1A1, ALDOA, ALKBH5, ALOX12B, ALYREF, ANKHD1, ANKRD17, ANKRD26, ANXA1, ANXA11, ANXA6, ANXA7, AP1AR, AP2B1, APCS, API5, APOA1, APOA2, APOBEC3C, APOBEC3G, APOC1, APOC3, APOD, APRT, AQR, ARG1, ARHGAP30, ARHGDIB, ARHGEF1, ARID4A, ARL6IP5, ARPC1B, ARPC3, ATIC, ATP5F1A, ATP5F1C, ATP5PO, ATXN2, ATXN2L, AZGP1, BAX, BCLAF1, BLMH, BMS1, BZW1, C3, C4BPA, CALCOCO1, CALML3, CALML5, CAP1, CAPG, CAPRIN1, CAPZA1, CAPZB, CARMIL2, CASC3, CASP14, CAT, CCAR1, CCAR2, CCDC124, CCDC9, CCT2, CELF1, CELF2, CEP85, CFL1, CHERP, CHTF8, CHTOP, CIRBP, CLIC1, CLPP, CLPX, CLU, CNBP, CNN2, CNOT1, CNOT2, CNOT3, COL17A1, COL1A2, CORO1A, COTL1, COXFA4, CP, CPSF6, CPSF7, CRKL, CS, CSDE1, CSTA, CSTF2, CSTF2T, DAZAP1, DBR1, DCD, DDX1, DDX17, DDX21, DDX24, DDX3X, DDX3Y, DDX5, DDX50, DDX54, DDX6, DDX60, DDX60L, DECR1, DEK, DHX15, DHX30, DHX36, DHX57, DHX8, DHX9, DRG1, DSC1, DSG1, DSP, DSTN, ECHS1, ECM1, EDC4, EDF1, EEF1D, EEF1G, EEF2, EIF2S1, EIF3A, EIF3D, EIF3E, EIF3F, EIF3G, EIF3H, EIF3L, EIF4A1, EIF4A2, EIF4A3, EIF4B, EIF4ENIF1, EIF4G1, EIF4G2, EIF4G3, EIF4H, EIF5B, ELAVL1, ELOVL1, ENO1, ERH, ETFA, ETFB, EVL, EWSR1, FABP5, FAM120A, FAM120C, FAM168A, FAM168B, FASTKD2, FASTKD4, FAU, FGA, FGB, FGG, FLG2, FLNA, FMR1, FREM3, FUBP1, FUBP3, FUS, FXR1, FXR2, FYTTD1, G3BP1, G3BP2, GAPDH, GFM1, GGCT, GIGYF1, GIGYF2, GLS, GRAP2, GRSF1, GSTK1, H1-10, H1-2, H1-3, H1-4, H1-5, H4C1, HADHA, HADHB, HBB, HCLS1, HDLBP, HECA, HELZ, HELZ2, HIBADH, HINT2, HMGB2, HNRNPA0, HNRNPA2B1, HNRNPA3, HNRNPAB, HNRNPC, HNRNPD, HNRNPDL, HNRNPF, HNRNPH1, HNRNPH2, HNRNPH3, HNRNPK, HNRNPL, HNRNPM, HNRNPR, HNRNPU, HNRNPUL1, HP1BP3, HRNR, HSD17B10, HSDL2, HSP90AB1, HSPA9, HSPB1, HSPD1, IARS2, IDH2, IDH3A, IFI16, ILF2, ILF3, INPP5D, ISG15, IVL, JUP, KDM5A, KHDRBS1, KHSRP, KIF1C, KIF2A, KLK13, KPLCE, KPRP, KRT1, KRT10, KRT13, KRT14, KRT16, KRT17, KRT2, KRT23, KRT3, KRT33B, KRT4, KRT5, KRT6A, KRT6B, KRT76, KRT77, KRT78, KRT80, KRT86, KRT9, KTN1, LAP3, LARP1, LARP1B, LARP4, LARP4B, LCN2, LCP1, LCP2, LDHA, LDHB, LGALS1, LGALS7, LHFPL2, LMNA, LONP1, LRPPRC, LRRFIP1, LSM14A, LSM14B, LSM8, LUC7L2, LYZ, MACC1, MACF1, MACROH2A1, MAGEE1, MAP4, MAPK1IP1L, MATR3, MBNL1, MBNL3, MCM7, MCRIP2, MDH1, MDH2, MECP2, MEX3C, MIF, MKI67, MOV10, MROH2A, MRPL1, MRPL43, MRPS21, MRPS23, MRPS28, MRPS31, MRPS5, MRPS7, MRPS9, MS4A10, MSI2, MSN, MTDH, MTHFD1L, MTHFD2, MTPAP, MYEF2, MYH9, MYL6, NAP1L4, NCBP3, NDUFA10, NDUFB5, NFX1, NIPSNAP1, NMT1, NONO, NOP58, NPM1, NUCLEOLIN, NUDT16L1, NUFIP2, OASL, OGDH, OTUD4, OXCT1, PA2G4, PABPC1, PABPC4, PABPN1, PARP12, PARP14, PATL1, PCBP1, PCBP2, PCK2, PDCD11, PDCD4, PDCD6IP, PDHA1, PDHB, PEF1, PFN1, PGK1, PHB2, PHF3, PIP, PITRM1, PKM, PKP1, PLEC, PNN, POLDIP3, POLR2A, PPA2, PPIA, PPIG, PPIL4, PPP6R1, PRDX1, PRDX2, PRDX5, PRKDC, PRP4K, PRPF8, PRRC2A, PRRC2B, PRRC2C, PSMA3, PSME1, PSPC1, PTBP1, PTBP3, PTCD3, PTMA, PTPN6, PUF60, PUM1, PUM2, PURA, PURB, PYM1, QKI, R3HDM1, R3HDM2, RAC2, RACK1, RALY, RAN, RAVER1, RBBP6, RBM10, RBM12, RBM14, RBM15, RBM15B, RBM19, RBM22, RBM26, RBM27, RBM3, RBM33, RBM39, RBM4, RBM45, RBM4B, RBM5, RBM6, RBM7, RBMS1, RBMX, RBMX2, RBMXL1, RC3H1, RHOA, RNF213, RNF214, RNH1, RNPS1, RPA1, RPL12, RPL13, RPL14, RPL15, RPL18, RPL18A, RPL19, RPL22, RPL23, RPL23A, RPL24, RPL27A, RPL28, RPL29, RPL3, RPL30, RPL31, RPL32, RPL34, RPL35, RPL35A, RPL36, RPL4, RPL5, RPL6, RPL7, RPL7A, RPL8, RPL9, RPS11, RPS13, RPS14, RPS15, RPS15A, RPS17, RPS18, RPS19, RPS2, RPS20, RPS24, RPS28, RPS3, RPS3A, RPS4X, RPS5, RPS6, RPS7, RPS8, RPS9, RPSA, RRBP1, RSL1D1, RTCB, RTRAF, RUNX2, S100A14, S100A9, SAFB, SAFB2, SARNP, SBSN, SCAF11, SECISBP2, SECISBP2L, SERBP1, SERPINA1, SERPINB12, SERPINC1, SF1, SF3A1, SF3A3, SF3B1, SF3B2, SF3B4, SFN, SFPQ, SHFL, SHMT2, SLC25A11, SLC25A3, SLC25A6, SLIRP, SLTM, SMG1, SMG5, SMG6, SMG7, SMNDC1, SND1, SNRNP70, SNRPD2, SNRPD3, SNRPE, SNRPF, SON, SPATA7, SPATS2L, SPCS2, SPEN, SPRR1B, SQOR, SRRM2, SRRT, SRSF1, SRSF10, SRSF2, SRSF3, SRSF4, SRSF5, SRSF6, SRSF7, SRSF9, SSB, SSBP1, STAT1, STAU1, STAU2, STRAP, STRBP, SUB1, SUCLA2, SUCLG1, SUCLG2, SUGP2, SYNCRIP, SYNE2, TAF15, TAGLN2, TALDO1, TAP1, TAP2, TARDBP, TDRD3, TDRD7, TF, TGM1, THRAP3, THUMPD1, TIA1, TIAL1, TLN1, TNPO1, TNRC6A, TNRC6B, TNRC6C, TOMM22, TOP3B, TPI1, TPR, TRA2B, TRANK1, TRHDE, TRIM25, TRIM56, TRMT10C, TSLIG3A, TSLIG3B, TUBB1, TUFM, TUT4, TUT7, TWNK, TXLNA, TXN, U2AF2, UBAP2, UBAP2L, UNC50, UNK, UPF1, UPF3B, UQCRC2, UQCRQ, USP10, VCL, VIM, VKORC1, WDR33, XRCC5, XRCC6, XRN1, XRN2, YBX1, YBX3, YLPM1, YTHDC1, YTHDC2, YTHDF1, YTHDF2, YTHDF3, YWHAB, YWHAG, YWHAQ, YWHAZ, ZC3H11A, ZC3H14, ZC3H18, ZC3H4, ZC3H7A, ZC3H7B, ZC3HAV1, ZCCHC3, ZCCHC8, ZFP36L2, ZFR, ZNF207, ZNF326, ZNF598, ZNF638, ZNFX1
